Paper: PMC11445148
Source: Rummagene, which extracts columns of genes from supplementary tables. Genes are given as human symbols even where the study used another organism, and not in the table's order.

Column: fgene-15-1464865.nxml-TABLE_1-Unnamed_0
Genes (7): FDFT1, FDPS, HMGCS1, MVK, MVD, TM7SF2, SQLE
